Paper: PMC7131892 (part 41 of 222)
Gene lists read by software from the paper's tables and supplementary files (Rummagene). Names were converted to human gene symbols, whatever the organism studied; row order is not kept.

Column: NIHMS1554664-supplement-Sup_DataSet_5.xlsx-GO_SCZ-Unnamed_382
Caption: top of the list by performing an incremental enrichment analysis (Methods, see Supplementary Data 4–**5**)  Supplementary Data 5 Gene ontologies of brain disorder risk genes based on cMAGMA
Genes (7): ENPP1, FOSL1, INTU, KRTAP5-8, MRPL1, STRN3, TCF4

Column: NIHMS1554664-supplement-Sup_DataSet_5.xlsx-GO_SCZ-Unnamed_383
Caption: top of the list by performing an incremental enrichment analysis (Methods, see Supplementary Data 4–**5**)  Supplementary Data 5 Gene ontologies of brain disorder risk genes based on cMAGMA
Genes (7): CDK5R1, KRTAP9-4, METTL15, MYO1C, POC1A, RGPD4, ZNF431

Column: NIHMS1554664-supplement-Sup_DataSet_5.xlsx-GO_SCZ-Unnamed_384
Caption: top of the list by performing an incremental enrichment analysis (Methods, see Supplementary Data 4–**5**)  Supplementary Data 5 Gene ontologies of brain disorder risk genes based on cMAGMA
Genes (7): ARHGEF12, AVPR1B, DUS1L, HHIP, IRX5, MCMBP, SPRR2A

Column: NIHMS1554664-supplement-Sup_DataSet_5.xlsx-GO_SCZ-Unnamed_385
Caption: top of the list by performing an incremental enrichment analysis (Methods, see Supplementary Data 4–**5**)  Supplementary Data 5 Gene ontologies of brain disorder risk genes based on cMAGMA
Genes (7): DEAF1, HES5, IQUB, NME2, PLN, PUSL1, SRGAP1

Column: NIHMS1554664-supplement-Sup_DataSet_5.xlsx-GO_SCZ-Unnamed_386
Caption: top of the list by performing an incremental enrichment analysis (Methods, see Supplementary Data 4–**5**)  Supplementary Data 5 Gene ontologies of brain disorder risk genes based on cMAGMA
Genes (7): DEFB1, DSCAML1, ELP5, KRTAP19-3, NCOA6, OPA1, TBC1D9B

Column: NIHMS1554664-supplement-Sup_DataSet_5.xlsx-GO_SCZ-Unnamed_387
Caption: top of the list by performing an incremental enrichment analysis (Methods, see Supplementary Data 4–**5**)  Supplementary Data 5 Gene ontologies of brain disorder risk genes based on cMAGMA
Genes (7): GRB2, LCE3C, LDB1, MBD5, MYO5A, SMAD1, TMEM67

Column: NIHMS1554664-supplement-Sup_DataSet_5.xlsx-GO_SCZ-Unnamed_388
Caption: top of the list by performing an incremental enrichment analysis (Methods, see Supplementary Data 4–**5**)  Supplementary Data 5 Gene ontologies of brain disorder risk genes based on cMAGMA
Genes (7): HARS1, LEPROT, PRKACG, PRMT6, SPRR2F, SPTAN1, TMEM107

Column: NIHMS1554664-supplement-Sup_DataSet_5.xlsx-GO_SCZ-Unnamed_389
Caption: top of the list by performing an incremental enrichment analysis (Methods, see Supplementary Data 4–**5**)  Supplementary Data 5 Gene ontologies of brain disorder risk genes based on cMAGMA
Genes (7): FIS1, HES7, KIF27, KRTAP19-7, MYO1C, PA2G4, TOP1

Column: NIHMS1554664-supplement-Sup_DataSet_5.xlsx-GO_SCZ-Unnamed_390
Caption: top of the list by performing an incremental enrichment analysis (Methods, see Supplementary Data 4–**5**)  Supplementary Data 5 Gene ontologies of brain disorder risk genes based on cMAGMA
Genes (7): ANKS6, CPEB1, GATA2, H3C14, ITSN2, KRTAP5-7, RPS9

Column: NIHMS1554664-supplement-Sup_DataSet_5.xlsx-GO_SCZ-Unnamed_391
Caption: top of the list by performing an incremental enrichment analysis (Methods, see Supplementary Data 4–**5**)  Supplementary Data 5 Gene ontologies of brain disorder risk genes based on cMAGMA
Genes (7): CALM1, GCGR, H3C15, KRTAP4-2, NKX2-6, TSEN34, TTC8

Column: NIHMS1554664-supplement-Sup_DataSet_5.xlsx-GO_SCZ-Unnamed_392
Caption: top of the list by performing an incremental enrichment analysis (Methods, see Supplementary Data 4–**5**)  Supplementary Data 5 Gene ontologies of brain disorder risk genes based on cMAGMA
Genes (7): AK8, ASPRV1, FZD2, IPO9, MBD5, TRMT61B, VAMP2

Column: NIHMS1554664-supplement-Sup_DataSet_5.xlsx-GO_SCZ-Unnamed_393
Caption: top of the list by performing an incremental enrichment analysis (Methods, see Supplementary Data 4–**5**)  Supplementary Data 5 Gene ontologies of brain disorder risk genes based on cMAGMA
Genes (7): AGBL2, ARID3C, EXOSC1, HOXC9, KRTAP20-1, TRIM16, UNC13B

Column: NIHMS1554664-supplement-Sup_DataSet_5.xlsx-GO_SCZ-Unnamed_394
Caption: top of the list by performing an incremental enrichment analysis (Methods, see Supplementary Data 4–**5**)  Supplementary Data 5 Gene ontologies of brain disorder risk genes based on cMAGMA
Genes (7): CDC42BPB, CHD7, E2F4, EIF6, IFTAP, KRTAP5-9, SCRIB

Column: NIHMS1554664-supplement-Sup_DataSet_5.xlsx-GO_SCZ-Unnamed_395
Caption: top of the list by performing an incremental enrichment analysis (Methods, see Supplementary Data 4–**5**)  Supplementary Data 5 Gene ontologies of brain disorder risk genes based on cMAGMA
Genes (6): DENND4B, NAP1L4, NME2, PHLDA2, RSL1D1, TUB

Column: NIHMS1554664-supplement-Sup_DataSet_5.xlsx-GO_SCZ-Unnamed_396
Caption: top of the list by performing an incremental enrichment analysis (Methods, see Supplementary Data 4–**5**)  Supplementary Data 5 Gene ontologies of brain disorder risk genes based on cMAGMA
Genes (6): ARHGEF15, ATP6V1E2, CCDC68, EXOSC10, GMNC, RGMA

Column: NIHMS1554664-supplement-Sup_DataSet_5.xlsx-GO_SCZ-Unnamed_397
Caption: top of the list by performing an incremental enrichment analysis (Methods, see Supplementary Data 4–**5**)  Supplementary Data 5 Gene ontologies of brain disorder risk genes based on cMAGMA
Genes (6): DRC10, EXT1, NUP62, PRKDC, RPS21, RUSC2

Column: NIHMS1554664-supplement-Sup_DataSet_5.xlsx-GO_SCZ-Unnamed_398
Caption: top of the list by performing an incremental enrichment analysis (Methods, see Supplementary Data 4–**5**)  Supplementary Data 5 Gene ontologies of brain disorder risk genes based on cMAGMA
Genes (6): CFAP52, HOXB4, LYN, MRM3, RUNDC1, SKOR2

Column: NIHMS1554664-supplement-Sup_DataSet_5.xlsx-GO_SCZ-Unnamed_399
Caption: top of the list by performing an incremental enrichment analysis (Methods, see Supplementary Data 4–**5**)  Supplementary Data 5 Gene ontologies of brain disorder risk genes based on cMAGMA
Genes (6): CATSPER2, INF2, INS, NKX2-5, RPS7, ZGLP1

Column: NIHMS1554664-supplement-Sup_DataSet_5.xlsx-GO_SCZ-Unnamed_400
Caption: top of the list by performing an incremental enrichment analysis (Methods, see Supplementary Data 4–**5**)  Supplementary Data 5 Gene ontologies of brain disorder risk genes based on cMAGMA
Genes (6): CHML, EBF2, GH1, LDHC, NOG, QARS1

Column: NIHMS1554664-supplement-Sup_DataSet_5.xlsx-GO_SCZ-Unnamed_401
Caption: top of the list by performing an incremental enrichment analysis (Methods, see Supplementary Data 4–**5**)  Supplementary Data 5 Gene ontologies of brain disorder risk genes based on cMAGMA
Genes (5): ECT2L, ERCC6, ISG20, KIF7, TBX1

Column: NIHMS1554664-supplement-Sup_DataSet_5.xlsx-GO_SCZ-Unnamed_402
Caption: top of the list by performing an incremental enrichment analysis (Methods, see Supplementary Data 4–**5**)  Supplementary Data 5 Gene ontologies of brain disorder risk genes based on cMAGMA
Genes (5): GDF3, STPG4, SUN5, TBC1D8, TP53RK

Column: NIHMS1554664-supplement-Sup_DataSet_5.xlsx-GO_SCZ-Unnamed_403
Caption: top of the list by performing an incremental enrichment analysis (Methods, see Supplementary Data 4–**5**)  Supplementary Data 5 Gene ontologies of brain disorder risk genes based on cMAGMA
Genes (5): DNAAF19, POP7, RAD21L1, RANBP17, SOCS3

Column: NIHMS1554664-supplement-Sup_DataSet_5.xlsx-GO_SCZ-Unnamed_404
Caption: top of the list by performing an incremental enrichment analysis (Methods, see Supplementary Data 4–**5**)  Supplementary Data 5 Gene ontologies of brain disorder risk genes based on cMAGMA
Genes (5): CENPS-CORT, CLP1, IPO7, JAG2, RAB8A

Column: NIHMS1554664-supplement-Sup_DataSet_5.xlsx-GO_AD-intersection
Caption: top of the list by performing an incremental enrichment analysis (Methods, see Supplementary Data 4–**5**)  Supplementary Data 5 Gene ontologies of brain disorder risk genes based on cMAGMA
Genes (196): AARS1, ABCA7, ACACB, ACHE, ACOX3, ACSM3, ADRB1, AJUBA, AK2, AKR1B1, AKR7A2, ALAS1, ALKBH5, ANK1, ANKIB1, AP2B1, AP2S1, APOE, ARFRP1, ASIP, ATG5, ATP1A2, AURKA, BAD, BAIAP3, BCAT1, BCL3, C1QBP, CACNA1G, CACNG3, CASP10, CC2D2A, CCDC6, CCNT2, CCR2, CD38, CD4, CD74, CENPQ, CFLAR, CFTR, CHRNA3, CHRNE, CLPTM1, CLU, CNGB1, CNN2, COX10, COX15, CRY1, CUL1, CX3CL1, DHX33, DNAH9, DOCK7, EHD3, ENO3, ERBB3, ERCC1, ERCC2, EXTL3, FCGR2B, FCN1, FGF21, FKBP4, FKBP7, FUCA2, FUS, FUZ, GCAT, GCLC, GGT1, GHR, GRIN3B, HDAC7, HEXB, HIPK2, HRH3, HS3ST1, HSD3B7, HSP90AA1, HSPA5, HSPB6, IBTK, IFNA6, IFNG, INTS13, IRAK3, ISL1, ITGA2B, ITGAL, KDM1A, KIF1B, KMT2E, KRIT1, LAP3, LARS2, LASP1, LATS1, LGALS14, LUC7L, MACROH2A1, MAPK8IP2, MBD3, MCUB, MDH1, MEF2A, MGST1, MRE11, MVP, MYLK2, MYOC, MYOM2, NCAPD2, NCK2, NDUFAB1, NDUFAF7, NEURL1, NFYA, NLRP1, NME1-NME2, NR1H3, NRP1, PAF1, PAFAH1B1, PDK4, PHF20, PICALM, PILRA, PLAUR, PLCH1, PLEKHA1, PMM1, POLDIP2, POLR2B, POLR2E, PRKCH, PRKD2, PRSS8, PSEN1, PSMB1, PSMC4, PSMC6, PUM2, PVR, PYCARD, RABEP1, RAD52, RAPGEF2, RASGRF1, RB1CC1, RECQL, RELB, RETSAT, RHOBTB2, RNF216, RNF4, ROCK1, RPS20, RTF2, SARM1, SCIN, SCMH1, SEMA3F, SLC11A1, SLC4A7, SLC6A3, SLCO1B1, SNRNP40, SOX8, SPA17, SPAG9, SPRTN, SRCAP, SREBF1, ST3GAL1, STAP1, STX1B, TBX21, TEAD3, TMEM106B, TMEM230, TNFRSF1B, TOMM34, TRAPPC6A, TREM2, TRIT1, TSPOAP1, TYROBP, UPF1, UTP18, VAC14, VPS41, VPS50, WNK1, WNT16

Column: NIHMS1554664-supplement-Sup_DataSet_5.xlsx-GO_AD-Unnamed_10
Caption: top of the list by performing an incremental enrichment analysis (Methods, see Supplementary Data 4–**5**)  Supplementary Data 5 Gene ontologies of brain disorder risk genes based on cMAGMA
Genes (226): ABCA7, ACAA1, ADGRF1, ADGRF5, AGK, AGXT2, ALDOA, AOC1, AP4E1, APOC1, APOE, APOH, ARHGAP33, ASCC2, ASIC1, ATG5, ATP1A2, ATXN7L3, AURKA, AXIN1, BAD, BAIAP3, BBC3, BCAT2, BCL3, BIN1, BMP7, BRCA1, CACNA1G, CASR, CCDC88C, CCNT2, CD33, CD44, CD74, CD79B, CD81, CDC42, CENPQ, CETP, CFLAR, CHRNE, CLEC16A, CLNS1A, CLTCL1, CLU, CNN2, COX10, COX15, CR2, CTSH, CUL1, CX3CL1, CXCR4, CYP51A1, DBH, DCUN1D1, DDX19B, DDX54, DGAT2, DHX33, DMPK, EHD2, EIF4E, ELF5, EPHB2, EPHX2, ERCC1, ETFB, FARP2, FBXL3, FCGR2B, FERMT2, FKBP1A, FKBP4, FKBP5, FOXO3, GDF15, GNPNAT1, GOLPH3, GOPC, GRIN3B, GSTP1, HAVCR1, HBEGF, HELLS, HIF1A, HOMER2, IFNA6, IFNA8, ITGA2B, ITGAL, KDM1A, KDM2B, KIF25, KLC3, KMT2E, LDLR, LETMD1, LIG3, LTF, LYPLA2, MAP2K3, MAP3K20, MAPK8IP1, MARK4, MBD3, MEF2A, METAP2, MINDY2, MRE11, MUL1, MVP, MYO15A, MYO16, NCK2, NCR2, NDE1, NDST1, NDUFAB1, NECTIN2, NFKBIA, NLRP1, NME4, NME8, NOP58, NRP1, NSF, OCA2, OVGP1, P2RX5, PAF1, PAFAH1B1, PAIP2B, PARP3, PAX6, PFN1, PGLYRP1, PGM3, PI4K2B, PICALM, PICK1, PIK3CG, PILRB, PKN2, PLEKHA1, PLXND1, PMM1, POLR2B, POLR2E, POLR3B, PPP5C, PRKCH, PRMT5, PRORP, PRTFDC1, PSEN1, PSMB5, PSMC4, PSMC5, PSMD11, PTGER3, PTK2B, PTK7, PYCARD, PYGM, RAPGEF2, RARB, RDH11, RELB, RETSAT, ROCK1, RPL26L1, SARS1, SCIN, SLC11A1, SLC22A7, SLC4A4, SLC9A3, SNAI2, SNAP23, SNAP91, SNCA, SNRNP40, SNRPA, SORL1, SOX8, SPAST, SPDL1, SPI1, ST3GAL1, STAP1, STARD3NL, STX4, SYT7, TAB2, TBC1D22B, TBC1D23, TBX21, TBXA2R, TEAD2, TJP1, TMEM101, TMEM230, TNPO3, TRAK2, TRAPPC3, TRAPPC6A, TREM2, TRIT1, TUBG2, UBE3C, UPF1, VAMP3, VASP, VIM, VPS41, WAC, WAPL, WDR62, WNK1, WNT16, WNT5A, XYLT2, YBX3, ZNF207

Column: NIHMS1554664-supplement-Sup_DataSet_5.xlsx-GO_AD-Unnamed_11
Caption: top of the list by performing an incremental enrichment analysis (Methods, see Supplementary Data 4–**5**)  Supplementary Data 5 Gene ontologies of brain disorder risk genes based on cMAGMA
Genes (240): ABCC8, ACAD10, ACADVL, ACHE, ACSM2B, ADAM10, ADAMTS4, ADRM1, AFF4, AKR1B1, ALKBH1, AP2B1, APOC1, APP, ARFGEF1, ARHGAP44, ARID1B, ARID4A, ASB4, ATG16L1, ATG2B, ATXN3, AXIN1, B4GALT1, B4GALT7, BAIAP3, BCL3, BIN1, CACNG4, CALCRL, CAPG, CASP8, CCDC124, CCDC62, CCR7, CD244, CD33, CD93, CDH1, CDKN2C, CELF1, CHRNA2, CHRNE, CLTCL1, CLU, CNGB1, COL16A1, COX15, CPNE3, CPOX, CR2, CRTC2, CRYAB, CSTF1, CTNNA1, CUL7, CX3CL1, CXCR4, CYP26B1, DCN, DDX5, DKK3, DMPK, DNAH9, DNAJC11, DPEP1, DVL2, DYNC1LI2, EARS2, EED, EGFR, EIF2AK2, ELAVL1, ERCC1, ERCC8, ERH, FBXL19, FCER1G, FDFT1, FERMT2, FKBP5, FLT1, FOXC1, FUT6, FZD3, GAPDH, GATB, GH2, GNAT1, GPLD1, GSTZ1, HBEGF, HIP1R, HMGCS1, HS3ST2, HSPA5, HSPB6, IFNA21, IFNA8, IFNGR1, IGF1, IL12RB1, INPP5K, ISL1, ITGA3, ITGAL, JAG1, KAT8, KDM2B, KDM5A, KLC3, KRAS, LGALS3BP, LIMCH1, LTF, MAPK1, MAPK3, MAPK8IP1, MARK2, MARK3, MARK4, MCM7, MECOM, MGMT, MINDY2, MNAT1, MPO, MRE11, MS4A2, MSR1, MTHFD1, MYOC, NCAPD2, NDST1, NDUFB4, NECTIN2, NEDD4L, NFIX, NFYC, NME4, NME7, NME8, NPAS1, NR1H3, NR1H4, NR4A2, NUCKS1, OBSL1, OTX1, P2RX7, PAF1, PAFAH1B1, PARP3, PICALM, PIK3R2, PLA2G3, PLTP, POLR2F, POLR3G, PPP2R5B, PRKCQ, PRKD2, PRLH, PRMT5, PROC, PSMB5, PSMC4, PSMC6, PTK2B, PTPMT1, PTPRC, PVR, PYCARD, RAB21, RAB27B, RABEP1, RAP1A, RAPGEF2, RB1CC1, RBX1, RNF40, ROCK1, RPH3A, RPL18, SATB2, SDS, SEC61A1, SF3B2, SLC24A1, SLC34A1, SLC4A11, SLCO2B1, SMARCD1, SMARCE1, SNAI1, SNRPD3, SNU13, SNX1, SORL1, SPAG9, SPAST, SPRTN, SPTLC1, SQSTM1, SREBF1, SRRT, STAG3, STK4, STXBP2, SUN2, SYT13, SYT7, TAB2, TAF6, TBC1D1, TBC1D22B, TBXAS1, THOC1, TNFAIP3, TP63, TRAF3IP2, TRAK2, TRAPPC3, TRIB3, TRIM9, TRIOBP, TRIP6, TRPM7, TSPAN2, TUBG2, UAP1, UBR2, USP6, VAC14, VCL, WNK1, WNT5A, XPNPEP1, XYLT2, ZYX

Column: NIHMS1554664-supplement-Sup_DataSet_5.xlsx-GO_AD-Unnamed_12
Caption: top of the list by performing an incremental enrichment analysis (Methods, see Supplementary Data 4–**5**)  Supplementary Data 5 Gene ontologies of brain disorder risk genes based on cMAGMA
Genes (256): ABL1, ACAA1, ACADM, ACAT1, ACE, ACKR4, ACR, ACTB, ADAM10, ADAP1, ADIPOR2, ADK, ADSS2, AGA, AGXT2, AJUBA, AK7, AKAP8L, AKT3, ALDH3A1, ALDOA, ANLN, AP2A2, AP2S1, AP4E1, APEX1, APH1B, APOC2, APOE, APOH, APP, ARHGAP44, ASB1, ASB4, ASPN, ATP9A, AURKA, AZGP1, B4GALT7, BAAT, BAZ2A, BCLAF1, BCS1L, BID, BIN1, BMP7, C9orf72, CAMK2A, CBX5, CCNT2, CD55, CD83, CDH1, CDON, CENPQ, CHGA, CHRNA2, CHRNE, CLIP3, CLTA, CLU, CNR1, COX7A2, CR1L, CRYBB3, CSH1, CST3, CTPS1, CTSA, CTSH, CX3CL1, CYBA, DCAF4, DCN, DDX19A, DHX33, DKK1, DNAH11, DNM1L, DRD4, EPC1, EPHA8, EPN1, ERCC2, EXOC5, FBL, FCER1G, FCHSD2, FERMT2, FKBP3, FOSB, FOXB1, FUS, GARS1, GCAT, GCC2, GCLM, GDI2, GINS1, GPAM, GPX7, GRIA1, GRIN3B, GSTP1, HAVCR2, HBEGF, HHEX, HOMER2, HS3ST3B1, HSP90AA1, IDE, IFNA5, IFT88, IL17RB, INPP5D, IPO5, IRAK3, ISL1, ITGA2B, ITGAM, ITGB8, JARID2, KARS1, KDM4B, KPNB1, KRT17, L2HGDH, LATS1, LDLR, LFNG, LIF, LIMA1, LRCH4, LRFN1, LTF, MACROH2A1, MAPK8IP1, MAPK9, MBD3, MET, MGST1, MLH1, MYO18A, MYO9A, MYOM2, NECTIN2, NFKBIA, OPN4, P2RX6, PABPC1, PAFAH1B1, PDE4D, PDK4, PGM2L1, PHB1, PIAS2, PICALM, PIK3R3, PKD1, PMM2, PNKP, POLR1G, POLR2E, POLR2I, POLR3B, POLR3E, PRKCQ, PRKD1, PRKD3, PRL, PROZ, PSMA4, PSMB1, PSMC1, PSMC3, PSMC6, PTGS2, PTPRC, PYCARD, RAB10, RAB23, RAB27B, RAB7A, RABEP1, RABGAP1, RABGGTA, RAD51, RARB, RELB, REST, REV3L, RFC2, RGS2, RHOA, RIPK2, RNF40, RPL31, RPS20, RPS9, SCARB1, SCMH1, SCT, SDHA, SEC61A2, SERPINB3, SEZ6, SGSM3, SKAP2, SLC11A1, SLC26A3, SLC30A9, SLC8B1, SLCO5A1, SMARCB1, SNAI2, SNRNP70, SNRPD3, SORL1, SOX8, SPO11, SREBF1, SRF, SRRT, STK4, STX1B, STX4, SUPT6H, SYT13, TBC1D1, TBX6, TESK2, TIMP4, TJP1, TMEM230, TP63, TRAK2, TRMT6, TSPAN14, TXK, UGT2B28, USF1, USP6, USP8, VAMP3, VMP1, WAC, WDR62, WDR77, WIPI1, WNT5A, XYLT1, XYLT2, ZMYM2, ZP4, ZRANB3, ZYX

Column: NIHMS1554664-supplement-Sup_DataSet_5.xlsx-GO_AD-Unnamed_13
Caption: top of the list by performing an incremental enrichment analysis (Methods, see Supplementary Data 4–**5**)  Supplementary Data 5 Gene ontologies of brain disorder risk genes based on cMAGMA
Genes (258): AARS1, ABAT, ABCC8, ACACB, ACADS, ACADVL, ACE, ACKR3, ACMSD, AICDA, AKAP8L, AKR1A1, AKR1B1, ALDOA, AP1AR, AP2B1, AP4M1, APOBEC3H, APOC2, APOC4, APOE, APP, ARG2, ASPM, ATP6V0A1, AURKA, AXIN1, AXL, BAIAP2L1, BCS1L, BID, BIN1, BLNK, BRCA1, CAND1, CANX, CASR, CASS4, CBL, CBX5, CCDC88C, CD160, CD55, CD74, CDC42, CENPC, CHMP3, CHRNA4, CIRBP, CLTA, CLU, CNOT3, COX7A2L, CPSF1, CR1, CR1L, CRYAB, CRYBB1, CX3CL1, DBH, DDX11, DDX41, DEDD, DHDDS, DISP1, DKK1, DLG5, DSE, DTNBP1, ELMOD3, EPHB6, ERBB3, ERCC1, ERCC2, F7, FCSK, FERMT2, FGF21, FKBP8, FOXO3, FUT1, GABARAPL2, GBP1, GCNT7, GEMIN5, GNAT1, GOLGA5, GOT1, GRIN2C, GSTZ1, HADHA, HAUS4, HDAC10, HDAC9, HGF, HIP1R, HIPK3, HS6ST1, HSP90AA1, HSPA5, HYAL2, IFNA16, IFT88, IL12RB2, IL1B, IL33, INPP5D, INPP5K, IRAK3, ITGAM, KIF21B, KITLG, LATS1, LDLR, LHX4, LILRB2, LOXL3, LRPPRC, LUC7L3, MACROH2A1, MAPK1, MAPK3, MAPK9, MAST4, MATR3, MBOAT7, ME1, METAP1, MLLT10, MPO, MS4A3, MUL1, MYO16, MYO3B, MYOC, NAV3, NBN, NDUFB4, NECTIN2, NEDD4, NGEF, NHLH2, NIT2, NME1, NME2, NME7, NOD1, NOX3, NPEPPS, NRP1, NTN4, OXT, PAEP, PALB2, PANX2, PAX7, PDE4D, PDLIM7, PFN1, PHOSPHO1, PIAS1, PIK3CG, PLCG2, PLEKHA1, PNPLA3, POLR1G, POLR2B, POLR2E, POLR2F, POLR2G, POLR2I, PPARG, PRDX1, PRDX6, PRKCB, PRKCH, PRKCQ, PROC, PSMB5, PSMC3, PSMC4, PSMD1, PTK2B, PWP1, PYGL, RAB21, RAB7A, RAB8B, RALBP1, RAMP2, RAPSN, RASSF2, RELN, RIN3, RIPK1, RIPK2, RNF114, RNF40, RRN3, SAMD4B, SART3, SCFD1, SDSL, SEMA3A, SH3BP1, SIRT2, SLC4A9, SLC52A1, SLC8B1, SLC9A1, SLCO1C1, SNAP91, SNCA, SNRPD2, SNU13, SOAT1, SORL1, SPAM1, SPAST, SPO11, SRF, STAT3, STX4, SYK, SYT1, SYT4, TAB2, TAOK2, TBC1D12, TEAD3, TGFB1, TIGAR, TIMM13, TIMM21, TJP1, TLCD3B, TMEM106B, TMEM201, TMEM230, TP63, TSC22D4, TSPAN32, TTBK1, UNC13D, UNC5CL, USP21, USP8, UTP6, VAV1, VPS18, WAPL, WBP2, WIZ, XRCC1, YIPF1, ZBTB1, ZNF207, ZNF703

Column: NIHMS1554664-supplement-Sup_DataSet_5.xlsx-GO_AD-Unnamed_14
Caption: top of the list by performing an incremental enrichment analysis (Methods, see Supplementary Data 4–**5**)  Supplementary Data 5 Gene ontologies of brain disorder risk genes based on cMAGMA
Genes (246): ABCC2, ABI3, ACE, ACTL6B, ADAM10, ADCY2, AFDN, AJUBA, AKAP8L, ANGPTL3, ANKRD27, AP5B1, APBB3, APOA2, APOC1, APOC2, APOC4, APOE, APP, ARFGEF1, ARID4B, ASCC3, ATP9A, BAX, BBS2, BCAM, BCL3, BID, BMP5, BRAT1, BRCA1, CABP7, CACNG3, CAPG, CASP8, CBL, CBLC, CD14, CD44, CDC42, CHRM1, CHRNA2, CLU, CNGA1, COX6B1, CR1, CR1L, CRISP1, CRYBA1, CSNK1D, CTNS, CUL3, DEPDC1, DMC1, DNTTIP1, DRD1, DRD2, EARS2, EEA1, EEF2K, EFEMP1, EGFR, EPDR1, FCER1G, FCHO1, FDFT1, FGF2, FKBP8, FLOT2, FOXC1, FUT2, GBP1, GCN1, GLRX2, GLYAT, GNB5, GNE, GOLGA5, GOT2, GPR15LG, GSDMD, GTF2H1, HAMP, HERC1, HHAT, HNRNPC, HS3ST3B1, HTR1B, HYAL2, IFNA21, IFNK, IGF2BP2, IL12RB1, IL5RA, INPP5K, INTS6, ITGB1, IVD, JAK3, KDM2B, KIF17, KIF1B, KIF5B, KLC3, KRR1, LGALS16, LGMN, LIG1, LIM2, LIN7A, LIPC, LPIN2, MACROH2A2, MAPK14, MAPK3, MAPK8IP1, MAPK9, MARCHF1, MARCHF6, MBD2, MESP1, MGST3, MINDY2, MMS19, MRE11, MSH4, MTERF2, MUL1, MYH7B, NAE1, NANOS2, NCAPD3, NDST4, NECTIN2, NECTIN4, NEDD4L, NFKBIA, NME1, NME2, NOA1, NOP58, NPC1, NR1H3, NRP1, NTSR1, NUFIP1, NUP160, NUP62, OXTR, PAFAH1B1, PEX3, PFN1, PHF23, PHF5A, PIAS2, PICALM, PIK3R2, PKD1, PLA2G10, PLCG1, PLEKHA1, PMM2, PMPCB, POLR2E, POLR2F, PON1, PPARD, PPID, PPIF, PPM1F, PPP5C, PRKAR2A, PRKD1, PRL, PROM1, PRPF40B, PRSS53, PSMA4, PSMD12, PSME4, PTCH1, PTK2B, PYCARD, QPCT, RAB10, RAB11FIP3, RAB21, RAB27B, RAMP1, RAPGEF2, RBCK1, RDH10, RHOA, RIPK2, RNF40, RPE65, RPS27L, RSF1, RUNX3, SAMM50, SCARF1, SDF4, SDHA, SH2D2A, SLC17A7, SLC22A14, SLC22A7, SLC8A3, SMARCB1, SMG6, SNAI1, SNCA, SNRNP40, SNRPA, SNRPB, SORL1, SPTB, SPTLC1, SPTLC2, SRF, STAG3, STX1B, SYK, SYMPK, SYNGR2, SYT1, TAB2, TACC3, TBC1D30, TBXA2R, TFRC, TIGAR, TOMM22, TPH2, TRAF5, TRIM37, UBIAD1, ULK2, USF1, USP21, VAC14, VAMP3, WNT5A, WWC1, ZC3H3, ZNF768

Column: NIHMS1554664-supplement-Sup_DataSet_5.xlsx-GO_AD-Unnamed_15
Caption: top of the list by performing an incremental enrichment analysis (Methods, see Supplementary Data 4–**5**)  Supplementary Data 5 Gene ontologies of brain disorder risk genes based on cMAGMA
Genes (235): ABCC9, ABL1, ACE, ACKR3, ACTN4, ADAM10, ADAM22, ADAMTS4, AFDN, AJUBA, AKT3, ANK1, ANPEP, AP2B1, AP2S1, APOBEC2, APOC1, APOC4, APP, ARFRP1, ARL5A, ATG16L1, ATP11B, ATP5F1A, ATXN7L3, AURKA, AXL, B4GALNT2, B4GALT7, BCL6, BIN1, BRCA1, C2CD3, C5, CACTIN, CAV1, CCDC88C, CCR2, CCR5, CCT4, CDC42, CDKN2C, CELSR3, CENPQ, CETP, CHI3L1, CHRNA2, CHRNA3, CHURC1-FNTB, CLTCL1, CLU, COQ9, COX7C, CPOX, CR1, CRYBA1, CTNNA1, CTSH, DDX11, DDX41, DMPK, DNAH11, DNAH5, DNAJC3, DRD1, DRD2, DSG2, DUSP6, EFEMP1, EGFR, EGR1, EIF2AK2, ENAH, ERBIN, ERCC3, ERI1, ESCO2, ETFBKMT, FBXW7, FCER1G, FGFRL1, FOSL1, FUT6, FZD3, GART, GCAT, GCLM, GEMIN5, GFPT2, GNAO1, GOPC, GPAM, GPC2, GPX4, GPX8, GRIN2D, HDAC5, HDC, HEBP2, HEXB, HIP1R, HIPK2, HS2ST1, HS6ST1, HSPA5, HTR2A, ID1, IDE, IFNA5, IFNB1, IL12RB1, ISL1, ITGB1, KASH5, KIF18A, LAMTOR2, LDLRAP1, LMAN2, LTF, LYN, MAP3K2, MAPK8, MBD1, MEF2C, MRNIP, MTA3, MYBPC2, MYO1E, NBN, NCAPH2, NCK2, NDC1, NDUFC1, NKTR, NME2, NMU, NPTN, NRIP1, NUP160, P2RX7, PCGF1, PDK2, PICK1, PIK3R3, POLD2, POLR2F, POLR2I, POMGNT1, PPIF, PPP1R13L, PRKAA1, PRPF31, PSMC3, PTGS2, PTK2B, PTK7, PTPN3, PURA, PVR, PVRIG, PYGB, RAB29, RAB7A, RABEP1, RAD51, RAPGEF2, RASA1, RASIP1, RDH12, RDX, RIMS1, RIPK1, RPH3A, RPS5, RRP9, SARS2, SCD, SERPINF2, SETD1A, SF3B2, SFRP1, SIRT2, SLC22A14, SLC22A8, SLC67A1, SMARCA2, SNCA, SNRPD2, SNRPN, SORL1, SOX10, SPINK2, SPN, SQSTM1, SRF, SRGN, ST6GAL1, STAC3, STAP1, STMN4, STX1A, STX6, SUB1, SUN2, SUPT16H, SYK, SYNE2, SYT1, TAF1C, TAOK2, TBX2, TCF3, TCOF1, TNC, TNFRSF1B, TNPO2, TRAK1, TRAK2, TRIB2, TRIM72, TRIP6, TRMT5, UNC13D, UNC5CL, UQCC1, USP8, VTI1B, WDFY1, WDR1, WNK1, WNT5A, XRCC1, XRCC5, ZNF366, ZW10

Column: NIHMS1554664-supplement-Sup_DataSet_5.xlsx-GO_AD-Unnamed_16
Caption: top of the list by performing an incremental enrichment analysis (Methods, see Supplementary Data 4–**5**)  Supplementary Data 5 Gene ontologies of brain disorder risk genes based on cMAGMA
Genes (224): ACE, ACOX3, ADGRA2, AKR1C2, ANPEP, AP3D1, APOA2, APOBEC3F, APOC1, APOC2, APOE, APP, ARG1, ARHGEF2, ARL5B, ATF5, ATG2A, ATP2B4, ATP9A, B4GALT1, BAX, BECN1, BMP7, BRAF, CACNA1G, CALCRL, CAV1, CBLC, CD14, CD9, CDKN1B, CHPF2, CHTOP, CLASP1, CLIP3, CLN5, CLU, COPS6, CPEB3, CRYAB, CSF2RB, CYP11A1, CYRIB, DCUN1D1, DDB2, DIXDC1, DLD, DLG2, DOC2A, DOCK7, DTNBP1, DYNC1LI2, EIF4EBP3, EP300, ERCC2, ETFA, ETFBKMT, F11R, FAM13B, FCER1G, FHIP1B, FKBP1B, FOXP1, FOXRED1, GAB2, GABARAPL2, GARS1, GGA2, GH1, GLCE, GMFG, GMPPB, GOLGA3, GPLD1, GPX4, GRIK5, GRIN2C, HAVCR2, HDAC7, HEXB, HHEX, HIF1A, HS3ST3A1, IFIH1, IFNA16, IFNW1, IFT88, IGF2BP2, IK, IKZF1, INPP5D, INPP5K, IRAK3, ISL1, ITGAM, ITGAX, ITGB1, KDR, KHSRP, KIF21B, KIF25, KIT, KLRK1, KPNB1, KRT1, LATS1, LHFPL2, LILRB2, LIMA1, LIMS2, LMBRD1, LMO4, MAP2K7, MAP3K7, MARK1, MET, MFAP2, MINK1, MTERF1, MTSS2, MYO15A, MYOG, NCK1, NDC80, NDUFAF5, NKTR, NMU, NR1H4, NRIP1, NSF, NXNL1, P2RX7, PANX1, PCDH15, PDPN, PHF12, PHLDB1, PHOX2B, PICALM, PIH1D1, PKD1, PNPO, POLA2, POLR2B, POLR2G, POR, PRDX1, PRKACA, PSAT1, PSEN1, PSMC5, PTCH1, PTGER3, PTK2B, PTPN18, PTPRC, PYCARD, RAB8B, RABGGTB, RAD50, RAD51, RAMP2, RASAL1, RBX1, RC3H2, RELB, REM1, RHOT1, RNF168, RNF4, ROR1, RPL6, RTN2, SAR1A, SCARB1, SEC63, SEMA3A, SERPINF2, SF3A1, SHC3, SLC22A8, SLC22A9, SLC25A32, SLC6A3, SLC9A2, SMARCB1, SNAI1, SNPH, SNRPB, SNRPD3, SPI1, SPTLC2, SQSTM1, SRI, ST3GAL2, STAG3, SYT1, TAF6, TBXA2R, TEP1, THOC5, THRA, TIFA, TRAF1, TRIOBP, TRPA1, TRPM7, TTBK1, UBE2I, UFD1, UNC13D, UTP25, VAMP3, VAMP4, VASP, WDR1, WIPI2, WNK1, WNK4, WNT5A, WNT7B, XRCC6, ZFP36, ZP4

Column: NIHMS1554664-supplement-Sup_DataSet_5.xlsx-GO_AD-Unnamed_17
Caption: top of the list by performing an incremental enrichment analysis (Methods, see Supplementary Data 4–**5**)  Supplementary Data 5 Gene ontologies of brain disorder risk genes based on cMAGMA
Genes (218): ABCG5, ACCS, ACOX1, ACTN2, ADAM10, ADD2, ADIPOR2, AGXT, AIMP2, AJUBA, APOA2, APP, ARHGAP31, ATG5, AURKC, AVL9, AXIN1, AXL, B4GALT3, BCL11A, BIRC7, BLVRB, C1QBP, C1QTNF1, C1QTNF4, CABIN1, CADPS2, CAMK2A, CCR1, CD276, CD2AP, CD79B, CD8A, CDKN2A, CDX2, CENPM, CENPQ, CHD4, CHRM3, CLDN1, COA1, COG7, COL5A1, COX4I2, CR1, CRTC3, CRYGD, CTSW, CUL7, CYBA, DCLRE1B, DGKQ, DHCR7, DHRS4, DLG5, DNM1L, ECM2, EGFR, EIF4G2, ELL3, ENG, EPHB2, EPS8, ERCC2, ERCC6, EREG, ESR1, EXOC1, EYA2, FKBP8, FKBP9, FZD2, GGPS1, GLI2, GPAM, GPX2, GRIA1, HAVCR2, HDAC1, HEATR1, HESX1, HEXB, HEY2, HHEX, HMG20B, HS3ST6, IFNA6, IFNE, IFNK, IL2RB, INO80E, ITCH, KIF17, KIF1B, KLC1, KYAT3, LDLR, LILRB2, LMAN1, LRTM1, MAP3K7, MAPKBP1, MAPT, MAST2, MCOLN3, MEF2A, MESP1, MESP2, MINK1, MLYCD, MOV10L1, MPI, MRE11, MSTO1, MUS81, MVK, MYH7, NCBP3, NDST4, NETO1, NFKBIA, NISCH, NRF1, NRG1, NRP1, NUMB, P2RX1, P2RX3, P2RX7, PADI2, PALS1, PAPOLA, PATJ, PAX7, PAX8, PCBP4, PCGF6, PIK3CB, PIK3CD, PLCG2, PMPCB, POLQ, PPARGC1A, PPID, PPP2R3C, PRDM1, PRKAA1, PRKCZ, PRMT5, PRSS36, PSMD11, PTK2B, RAB21, RAMAC, RAP1A, RAPSN, RBX1, RGS14, RNF169, RPE65, RPLP0, SAMSN1, SARS1, SCP2, SEC61A1, SETD6, SF3B6, SGSM3, SHTN1, SIRT2, SIRT6, SLC22A10, SLC22A9, SLC30A1, SLC41A1, SNAI2, SNCA, SNRPB2, SNRPD3, SPAG4, SPARC, SPAST, SPINK7, SPPL2A, SQSTM1, SRP54, STAP1, STBD1, STX4, STXBP1, STXBP2, STXBP4, SYK, SYNE2, TAF2, TBX2, TCP1, TGFB3, TLX2, TNFAIP3, TNFRSF1B, TOMM40, TPR, TRIM28, TRPV4, TSG101, TXNL1, UFL1, USP6, VAV1, VEGFA, VIL1, VPS18, WAPL, WIPI2, WNT5A, YAP1, ZW10

Column: NIHMS1554664-supplement-Sup_DataSet_5.xlsx-GO_AD-Unnamed_18
Caption: top of the list by performing an incremental enrichment analysis (Methods, see Supplementary Data 4–**5**)  Supplementary Data 5 Gene ontologies of brain disorder risk genes based on cMAGMA
Genes (218): ABAT, ABCA1, ABCG8, ABL1, ACADM, ACAT2, ACOX2, ACTN2, ADGRB3, AGXT2, AKT1, AMT, AP1AR, AP2A2, AP2S1, APC, APOC2, APOE, APP, ARG1, ARRDC3, ATG14, ATG2B, B4GALT1, BCL10, BCL3, BFSP1, BLOC1S6, BMERB1, BMP7, BST2, CA7, CACYBP, CAMSAP3, CAND1, CARD19, CARS1, CASP8, CCR5, CD55, CD8B, CDKN2B, CHD8, CHID1, CHRNE, COX4I1, COX7A2, CP, CSGALNACT1, CTDP1, CTNNA2, CX3CR1, DCT, DEFB114, DHODH, DNAJA3, ELAVL1, EPHA7, ERCC2, ERH, ESR1, EZH2, FAF1, FASN, FASTKD4, FCF1, FDXR, FKBP1B, FOXC1, FUZ, FZD6, GHR, GIPR, GNAO1, GNGT2, GOLPH3, GRIA1, GSTK1, GTF2B, HAVCR2, HDAC4, HIRA, HMGCS1, HNRNPC, HRG, HTR1B, HTRA2, HUS1B, IFNA10, IFNA8, IFT80, IL21R, IL26, IMMT, INPP5K, IRF5, ITGA10, ITGAX, ITGB5, KIF18A, KIF1C, LAG3, LDLRAP1, LIMD1, LIPC, LYPLA2, LZTS1, LZTS3, MAP3K13, MAP3K7, MAPT, MED1, MGAT4B, MLH1, MOGAT1, MRPS18A, MRPS27, MTG2, MTHFD2, MUL1, MYL6, MYO1C, NDST3, NDUFC1, NDUFS2, NECTIN2, NF1, NLRP2, NOA1, NR4A2, NUP62, NUS1, OGG1, PAEP, PHB1, PHF23, PLEKHA1, POLR2I, POMZP3, POT1, PPIL4, PPP2R5A, PSME1, PTPN12, PTPRC, RAB33B, RAB7A, RAB8A, RAB8B, RAC1, RANBP3, RASGRP1, RDH13, REST, RET, RGS14, RHOT1, RIN3, RIPK2, RPH3A, RPL18, RTF2, RYBP, SART3, SCFD1, SCN4A, SDHA, SF3B1, SHANK1, SHMT1, SLC22A10, SLC22A25, SLC9A5, SMC3, SNRPN, SNU13, SOSTDC1, SOX4, SPA17, SREBF1, SRF, STUB1, STX7, SUDS3, SULF1, SYNE4, TAB1, TAB2, TBC1D12, TBC1D15, TCF21, TESK1, TET1, TFAM, TFAP2A, TGFB1, THBD, THOC3, TIGAR, TIMP2, TOE1, TOP2A, TRIB3, TSNAX, TSPO, TXNL4B, USP50, USP8, VAMP1, VANGL2, VASP, VMP1, VPS35, WDR81, XRCC5, YIPF1, ZBTB21, ZNF638

Column: NIHMS1554664-supplement-Sup_DataSet_5.xlsx-GO_AD-Unnamed_19
Caption: top of the list by performing an incremental enrichment analysis (Methods, see Supplementary Data 4–**5**)  Supplementary Data 5 Gene ontologies of brain disorder risk genes based on cMAGMA
Genes (213): A2M, ABAT, ABCA7, ADAM10, ADRA2A, AFG3L2, ANLN, AP1B1, AP3M2, ARFRP1, ATP11A, AXIN1, AXL, BAZ2A, BCAS2, BTBD7, CACNA1H, CACNA2D2, CAPZB, CASP8, CBFB, CD4, CDKN2A, CDX2, CEACAM16, CHD5, CHD8, CIRBP, CLEC7A, CLTA, CNTF, CNTLN, COX5B, CPEB4, CR1, CRISP1, CRY2, CTNNA1, DCDC2, DECR1, DEFB114, DEPDC1B, DGKD, DHRS3, DLG5, DMWD, DNM1L, DNM2, DOK3, DYNC1LI2, EDNRA, EED, EEF2K, EFNA3, EGFR, EML1, EPB41L5, ERCC8, ETFDH, ETNPPL, FCER1G, FCN1, FCRL1, FDPS, FKBP10, FKBP9, FOSB, FOXF2, FTO, GAPDH, GFRA2, GHR, GID4, GLDC, GLRB, GNAI3, GNAO1, GNAT1, GPX3, GPX4, GTF2H1, HADHB, HARS2, HDAC7, HLX, HMOX1, HOOK2, HTR2B, IFNA2, IL17RB, IL1A, IL27RA, INPP5K, INSM1, IRF8, ITGAD, ITGAM, ITGB1BP1, ITIH4, JADE1, KIF25, KYNU, LEPR, LGALS13, LILRB2, LPCAT2, LRP11, LRP2, LRPPRC, LTC4S, MAP3K4, MAPK3, MEPCE, MIP, MTSS2, MYO3A, NDFIP1, NDST2, NDUFC1, NDUFS7, NECTIN2, NF1, NFKB1, NFKBIA, NIT2, NNT, NR1H2, NSF, NTSR1, OPRK1, PARP2, PARP3, PCK1, PHF5A, PINX1, PLEKHB2, POLR2I, PPM1A, PPP2R3C, PRKACB, PRKCB, PRKCH, PRSS37, PSMD5, PTK2B, PTPN22, RAB13, RAB6A, RAD1, RAI1, RAPSN, RASGEF1B, RB1, REM1, RFTN1, RGS14, RNF168, ROPN1, RPH3A, RPL3, RPN1, S100A13, SCAP, SEC24B, SHANK2, SIRT2, SLC22A24, SLC22A25, SLC24A4, SLIT1, SMARCD2, SMC3, SNRPF, SNX6, SOCS5, SPHK2, SPN, SPTB, STAG3, STX1A, STX6, SUMO1, SYK, SYNPO, TAOK2, TBC1D12, TCF3, TCF7L2, TINF2, TNIP2, TOP2B, TP53BP1, TP53INP1, TPR, TRAF5, TXNL4A, UBTF, UCN, UFD1, USP6, UTP20, VEGFA, VPS11, VPS35, VRK1, WDR45B, WDR81, WNT7B, YAP1, ZBTB1, ZBTB4, ZC3H11A, ZMYND8
